Paper: PMC4022717
Gene lists read by software from the paper's tables and supplementary files (Rummagene). Names were converted to human gene symbols, whatever the organism studied; row order is not kept.

Column: pone.0097523.s006.docx-0-Gene_symbol
Caption: for further study using TLDA. The gene ID and Taqman probes are listed in **Table S1**  Gene ID and Taqman Primers ID. (DOCX)  Click here for additional data file
Genes (46): TLR9, TNFRSF11A, SMAD6, E2F1, TLR4, PPP2R5B, TNF, IKBKB, MPL, MAP3K8, IL10, MAPK11, JUN, TAB1, CDKN2A, CXCL8, ACTB, MAPK9, TLR2, CREB1, MAPK13, SPI1, MDM2, SMAD5, IL20RA, NFKB2, CCND1, FOS, IFNAR2, NFATC1, TLR3, TGFB1, MKNK1, SP1, PIN1, SMAD9, TOLLIP, TRAF6, PIK3R3, MAPK7, IL4, MEF2B, MAPKAPK2, NFKB1, SMAD7, DUSP1
